Source: Rummagene, which extracts columns of genes from supplementary tables. Genes are given as human symbols even where the study used another organism, and not in the table's order.

Genes (45): RBPJ NR6A1 HSF2 ATF6 SOX2 ARNT2 ATF7 ETS2 NR3C1 TRPS1 MYC SMAD2 TBXT NR2F6 HSF1 THRA TFDP1 FOXP1 ELF1 TCF7L1 STAT1 STAT3 TEAD3 TGIF1 DBP ESRRA ETV5 FOXH1 POU5F1 POU2F1 IRF6 TEAD1 FOXK2 HMBOX1 FOXK1 MGA RARA POU6F1 NR1D2 XBP1 E2F4 EOMES POU5F1B HIF1A GABPA
Column: 41556_2024_1389_MOESM5_ESM.xlsx-Figure_4E-ALT_ID

Paper: PMC11021188
